Paper: PMC7907085
Source: Rummagene, which extracts columns of genes from supplementary tables. Genes are given as human symbols even where the study used another organism, and not in the table's order.

Column: 41598_2021_84046_MOESM2_ESM.xlsx-ST2_Cox_ph_PREDICT-mnemonic_ID; 41598_2021_84046_MOESM2_ESM.xlsx-ST3_Cox_ph_hsTNI-mnemonic_ID; 41598_2021_84046_MOESM2_ESM.xlsx-ST4_Cox_ph_ntBNP-mnemonic_ID
Caption: are outlined in supplementary information. In brief, plasma (2 µL) was denatured (Supplementary Table **1**)  Supplementary information 2
Genes (39): AHSG, APOC3, PROS1, ERVMER34-1, KNG1, C1QB, THRB, GPX3, APOB, APOC2, KLKB1, A1BG, C1S, SCN2A, HBB, ITIH1, SERPINA3, LBP, APOL1, MRS2, SERPINA1, ITIH4, SLC25A6, LUM, C4BPA, CFB, LCAT, ITIH2, APOA4, XPNPEP1, SERPINF2, C1QC, C1R, FN1, PON1, APOC1, APOE, ORM1, SERPINF1
